Paper: PMC2777408
Source: Rummagene, which extracts columns of genes from supplementary tables. Genes are given as human symbols even where the study used another organism, and not in the table's order.

Column: pone.0007780.s004.xls-GPCRs_-_tissue_expression_level-Unnamed_1
Caption: data from this analysis are provided as supplemental data (Supplemental Dataset S1 and Supplemental **Dataset S2**)  Raw dataset used to perform microarray analyses.(1.56 MB XLS)  Click here for additional data file
Genes (448): ADCYAP1R1 ITGB1 CASR TAS2R45 SSTR1 GPR135 OR3A1 OPRD1 GPRC5B ADGRG3 GPR157 OR2J2 CCR6 DNAJC8 FSHR ADGRD1 MC4R HRH1 HTR6 HRCT1 OR52A1 ADGRE1 CMKLR2 OR5V1 FPR2 C1S ADGRG7 GPR68 NMUR2 FFAR2 PTGER2 LGR4 OPRL1 ADGRB1 LPAR2 HTR1A LTB4R GPR84 HCRTR2 CHML S1PR4 FZD8 OR6A2 DNMT1 TAAR9 MC3R NTSR1 OR2F1 OR1F1 P2RY1 NPY2R GRM1 NPFFR2 OR2B6 ADORA1 MC2R MTNR1A SSTR3 TPRA1 OR2C1 GPR158 CELSR1 LPAR4 OR1C1 XCR1 OR10H2 TSHR PTGFR ADGRV1 LPAR3 OR7A17 RUNX1 GPR65 LANCL1 RXFP1 SSTR2 OR1J2 TAS2R1 OR2H2 OXTR OR11A1 F2R GPR88 ADGRL1 DRD2 EDNRB OR10A3 S1PR2 CXCR2 GPR171 P2RY6 OR2K2 RRH FZD6 ACKR1 FFAR1 PTGER4 GHSR CHRM1 HRH2 RGR FZD7 FZD2 OR5P2 ADRB1 LGR5 CCR4 LHCGR ADRB2 TAS2R9 CCR10 OPN5 GPR61 NPY CALCRL OR5P3 CCKBR FZD3 GPR20 NTSR2 GIPR ADRB3 GPR180 CYSLTR2 OR5K1 MRGPRX2 HTR1F GPR137B OR8B8 OR7C1 ADRA1B GPR75 OR7D2 IAPP C5AR1 GPR156 OR4D2 NPY1R ADRA2A CMKLR1 GPR63 MCHR1 TAS2R41 GRPR VAV2 TAS2R7 ACKR5 OR7A5 F2RL2 OPN3 MC5R PTH1R HTR7 DZANK1 SSTR4 GPR162 PTH2R PPARGC1A ADRA1D GPR26 ADGRL2 OR10A5 ADGRG2 SUCNR1 OPRK1 GRM8 ADORA2A VIPR2 DRD3 ADGRG5 GPR62 GPR78 OR1G1 GABBR1 SLC52A2 OR2C3 HTR2C TAS2R4 PTGER1 GPR173 OR8G1 HRH3 GRM4 CCR3 GPR108 PAQR5 VIPR1 TAS2R40 LPAR5 OR1J4 TAAR8 HCRTR1 GPR37 OR5I1 OXER1 ADGRG6 FPR3 RXFP2 VN1R2 ADGRL3 PTAFR RABGAP1 AVPR1B HTR2A GCGR HCAR3 NPY5R F2RL1 HTR1D GPR150 TAS2R3 PROKR1 TAS1R1 GPR50 OR2H1 FBXW2 VN1R4 OR10H3 PTGDR2 CCR1 TACR3 GPR52 PTGER3 TMEM181 GPR45 OR2L2 SSTR5 MC1R FZD1 VN1R1 MRGPRX3 TAS2R38 OR51E1 TBXA2R GPR146 AGTR2 TAS2R50 GPRASP2 FZD5 QRFPR TAS2R14 OR51B4 ADGRB3 FPR1 OR10A4 GPHRA LTB4R2 OR1A2 MRGPRX4 FZD9 RHO PROKR2 GPR27 WLS PRLHR MRGPRX1 GPR85 CCR2 MCHR2 TACR1 PAQR7 ADGRD2 SLC26A6 ADRA2C ADGRF3 RXFP3 GABBR2 GNRHR ADRA2B ADGRL4 TAS2R16 GPR141 NPVF CX3CR1 CALCR GALR1 NPBWR2 ADGRG4 GPR15 HTR1E GPR37L1 CRHR1 GPR174 GRM5 C5AR2 ADGRF1 FZD4 PRPF40B GRM3 GPR25 S1PR5 TAS2R10 MRGPRF OR2W3 GPRC5D CXCR5 GRM2 GPR39 GPR137 OR1D2 TAS2R5 GPR161 TACR2 P2RY2 ADORA2B TRHR EDNRA GPR32 OXGR1 GPR34 GPR12 OR2W1 DRD1 P2RY4 P2RY8 GPR31 CNR2 TAAR1 NMBR CHRM4 GPR3 OR2S2 GPR19 AVPR2 PTGIR CELSR3 BDKRB1 KISS1R GPR143 OR8D1 ADGRB2 CCR9 OR8D2 HSD3B1 OR4D1 ADGRE3 GPBAR1 CRHR2 CNR1 GPR4 GPR153 GPR107 CCKAR TAAR2 GPR176 P2RY13 DRD4 MAS1L GPRC6A BDKRB2 HRH4 CHRM3 TUBB3 GLP2R AGTR1 ADGRE2 GPR55 OPN1SW OR51E2 TAS2R13 FZD10 TAS2R39 ADGRF5 PAQR8 OR1Q1 HTR1B OR2M4 CHRM5 APLNR CXCR6 P2RY12 SCTR GPR21 HTR2B GPR155 GALR2 GPRC5C OPRM1 OR10J1 BRS3 CXCR3 GPR35 HTR5A C3AR1 GRM7 ADGRG1 GPR87 HCAR1 NMUR1 MTNR1B GHRHR AVPR1A ACKR3 OR5L2 OR2L13 GPR17 ADRA1A ADGRA3 OR12D2 XPR1 GPRC5A GPR18 CHRM2 SMO EP300 TAS2R8 GPR83 GPR6 ADGRA2 GPR160 VN1R3 CELSR2 LGR6 GPR137C MAS1 CCR8 MLNR NPFFR1 UTS2R OPN4 GPR22 OR12D3 S1PR3 PTGDR LPAR6 ADGRF4 TAAR5 GLP1R ADGRA1 CCR7 CYSLTR1 GPR101 TMEM11 P2RY14 GPR183 PRB4 P2RY10 GALR3 GPR132 CXCR4 GPER1 GPRASP1 P2RY11 SLC52A1 ADORA3 GPR82 DRD5 HTR4

Column: pone.0007780.s004.xls-GPCRs_-_tissue_expression_level-Unnamed_129
Genes (397): FPR2 OR8D1 FFAR2 ADGRG5 TAAR5 MC5R PTGER3 GPR137B P2RY12 GPR146 TMEM11 GPR180 FZD5 AVPR1A ADORA2A BRS3 HRH2 PTGER1 SSTR5 TACR2 GPR173 GPR101 GPRC5D ADGRB3 GPR84 IAPP AVPR2 GALR3 OXTR C5AR2 SSTR1 OR1A2 HTR2B GPRASP1 GPR87 TAS2R9 GPR88 PAQR7 CCR1 F2R OR2H2 HCRTR2 GPR31 FZD3 PROKR2 CHRM1 GPR68 LPAR3 EP300 CCR2 TAS1R1 CHRM5 GLP2R RXFP2 GPR37L1 OR2B6 TAS2R10 RGR GPR22 NMBR SSTR2 GPR52 OR2M4 P3H3 MAS1 NPY ADRA1D GPR160 S1PR5 NMUR2 ADCYAP1R1 ADGRA2 LPAR2 NPY5R GPR26 FZD10 GPR3 ADGRF5 ADGRL2 NPY2R BDKRB2 DRD2 GPR107 PAQR8 FSHR OPN5 HCRTR1 DRD1 GPR27 C5AR1 AGTR1 MLNR TAAR2 MC4R ACKR5 GPRC6A LPAR5 P2RY10 CYSLTR2 CCKBR ADRB2 GPR55 P2RY13 PTGDR GHSR P2RY4 CELSR1 LPAR6 ADGRB2 CXCR6 OR10H3 PTGFR OR2K2 PRH2 NPVF P2RY1 CMKLR2 OR1F1 SUCNR1 CXCR4 GPR183 OR5I1 OPRK1 GHRHR OR51E1 GNRHR HRCT1 CELSR2 C1S CCR6 GPR137 RABGAP1 MTNR1A VIPR2 TAS2R8 GPR4 TAS2R4 GRPR OPRM1 TAAR1 OR10J1 HTR1D AGTR2 OR1G1 CXCR5 CCR10 CRHR1 GPR78 ADGRG7 ADGRE3 TRHR GPR39 GRM3 CRHR2 GPR6 OR7A17 ADGRA3 LGR4 RXFP1 ACKR2 P2RY14 OR6A2 PTGIR GPR32 CCKAR ADGRL3 GPR34 MRGPRX1 GRM1 NTSR2 HTR1A FZD2 OR2L13 TAS2R7 GPR161 CX3CR1 DRD5 PTH2R NPFFR2 OXGR1 CADM3 FPR3 ADGRG3 OR10A5 P2RY6 DRD3 OR51E2 VIPR1 ADGRE2 HTR4 PRB2 ADRB3 HRH1 PAQR5 OR10A3 GPR65 ADGRL4 TSHR CHRM4 RXFP3 GPR143 ACKR4 GALR1 SLC52A1 FPR1 LPAR4 FZD9 ADGRV1 GRM8 GPR135 NPY4R CXCR2 PTAFR OXER1 GRM7 SMO OR52A1 GPR174 GPR25 OR10A4 CCR7 EDNRB TACR3 F2RL1 GPR61 CYSLTR1 CELSR3 OR7C1 TAS2R1 DNMT1 FZD6 GPBAR1 GRM2 EDNRA LGR5 OR2L2 ADGRE5 BDKRB1 DRD4 CHRM3 MTNR1B KISS1R CXCR3 DNAJC8 HRH3 GRM5 GABBR2 VN1R1 MCHR1 ADGRF1 GPR19 PTGER4 GPR18 CCRL2 NPFFR1 TAAR8 GPR153 GIPR ADRA2C RRH OR5L2 MCHR2 CHRM2 VAV2 ADGRF3 OPN3 GPR85 OPRD1 ADGRB1 ADGRG6 TBXA2R OR51B4 GRM4 ADGRL1 XCR1 GPR176 GPR157 PML CNR2 MC2R MRGPRX2 S1PR4 FZD1 OPN1SW GLP1R HTR6 CCR9 OPRL1 CCR5 GPR155 GPR108 CALCRL OR1D2 FZD4 OR2C3 LANCL1 ADRA1B MRGPRX4 ADGRF4 P2RY8 HTR1F OR1J2 SLC52A2 FFAR1 ADGRD1 HTR1E FZD7 ADORA1 TPRA1 GPR63 CALCR PTGDR2 TAS2R16 CCR4 RHO HTR5A PTGER2 GPR15 CHML OR11A1 GPR37 WLS ADGRA1 GPRC5A OR10H2 GPER1 ADGRG2 QRFPR GALR2 LGR6 HTR2A OR5P2 NOP9 OR3A1 ADRA1A GPR62 S1PR1 GPRASP2 LPAR1 AVPR1B OR8B8 DZANK1 FZD8 OR1Q1 PRLHR ADRB1 NPBWR2 GPRC5C GPR45 TAS2R5 ADGRG4 GPR21 ACKR3 ITGB1 GPR171 TAS2R3 PTH1R TMIGD3 TMEM181 GPR158 CNR1 GPR132 CCR3 P2RY2 GPR75 GPR50 F2RL2 UTS2R C3AR1 TACR1 ADRA2A HTR2C ADGRG1 HCAR1 XPR1 GPR12 CMKLR1 GPRC5B MC3R SCTR VN1R2 OPN4 GPR35 GPR156 GPR82 NMUR1 HRH4 OR2H1 OR2C1 ADORA2B GPR17 HTR1B GPR83 OR5P3 CASR PRPF40B HTR7

Column: pone.0007780.s003.xls-supplemental_dataset-Symbol-short
Caption: The GPCRs were identified by filtering the microarray dataset (Supplemental **Dataset S1**)  Excel worksheet of microarray analyses.(0.17 MB XLS)  Click here for additional data file
Genes (449): CNR2 GHSR TAS2R40 FFAR1 ADRB3 TRHR OR1G1 ADGRF5 TAAR9 CCR2 HTR4 CXCR3 P2RY1 GPR19 TAS2R14 AVPR1B RGR CALCR TAS2R45 TAS2R41 TAS2R7 OR5K1 GRM7 ADRA1A DRD3 HCRTR2 ADGRG6 OR2H2 ADGRL1 BDKRB2 PRPF40B OPN3 C5AR2 CHRM1 GPR183 OR2C3 F2RL1 GALR1 OPRM1 MTNR1B OR1D2 SLC52A1 BDKRB1 CASR OR2C1 SLC26A6 MC2R ADGRL4 OR2B6 SSTR1 NPFFR1 S1PR5 OR51E2 MCHR2 HRH1 ADGRG3 PRLHR TAAR8 OR2K2 GPR162 PPARGC1A OPN1SW GPR158 CCKAR HRH2 GPR25 GPRC6A PTGIR P2RY8 XCR1 GPR62 IAPP ADGRF3 P2RY6 QRFP SUCNR1 GPR35 OR2W1 GPR34 ADGRL3 P2RY14 TPRA1 GPR61 KISS1R HRCT1 CCKBR OR1A2 FPR1 MTNR1A PTGER3 RABGAP1 CCR3 VIPR2 GPR55 ACKR5 LTB4R TAS2R4 S1PR4 OR7D2 OR12D3 LHCGR TAS2R1 GPR22 RHO OR10H2 OR5L2 GPRC5B LANCL1 GPR63 C1S ADORA1 VN1R1 HTR1A HCAR1 GPR141 S1PR2 S1PR3 FZD1 SSTR2 CALCRL GALR2 LPAR3 PTGER1 OXER1 AVPR1A OR2L2 GPRC5C NPY ADGRE3 ADCYAP1R1 FZD7 GPR37L1 MRGPRX4 LGR6 NPVF HTR1E CHRM3 OR10A4 ACKR3 MC5R DNAJC8 ADORA3 OR7A5 DRD2 EDNRB ADRB2 PTH1R RXFP1 ADGRB1 GPR155 GRM3 RUNX1 TACR2 PTGDR2 GPRC5A OR10J1 TBXA2R ADRA2B P2RY10 GPR68 GPR146 CHRM5 EP300 FBXW2 TAS2R9 GLP1R TAS2R8 FSHR NMUR1 PROKR2 P2RY13 OR2J2 SCTR NPY1R GPR88 NTSR2 GPR82 OR11A1 GPR161 GPR45 GPR18 OR3A1 LPAR6 GPR137B LPAR4 CX3CR1 FZD6 HCAR3 CRHR2 MC1R OR8D2 TAAR5 ADORA2B OR2W3 MC3R GPR78 ADGRD1 GPR75 GPR21 EDNRA HTR1D TAS2R10 GPR173 GPR20 PRB4 GPR50 TAS2R5 CCR1 ADGRA2 GPR4 ADGRA3 TAS2R39 GPR12 GRM5 CMKLR2 NMUR2 HTR2B GPR84 GPR6 OR4D2 OR2F1 ADGRG5 TAS2R38 LPAR5 TMEM181 CCR10 OXTR PTGFR NTSR1 GLP2R GPR160 ADGRL2 PAQR5 ADGRE1 TUBB3 ADGRG7 GPR32 P2RY4 ADORA2A OR6A2 GPR37 GPR65 OR1F1 OXGR1 OR4D1 OR1Q1 ADGRG2 DRD1 HTR5A ADGRA1 CXCR2 GPR31 OR2M4 GPR176 NPY5R GPR156 PTGDR ADGRE2 CYSLTR1 CYSLTR2 OR12D2 SLC52A2 NPFFR2 HRH4 CCR9 ADRB1 DRD5 LTB4R2 CELSR2 GPR157 GPR135 VN1R2 GPR150 ADGRG4 ADRA1B FPR2 DRD4 MAS1 WLS FFAR2 CMKLR1 P2RY11 OR2L13 OR7C1 ADRA2C FZD2 DNMT1 MRGPRX1 OR10A3 LGR5 PAQR8 RRH TAAR2 RXFP2 GPR153 CCR8 OR8G1 XPR1 CCR4 MAS1L MCHR1 OR10H3 GPR101 TSHR ADGRB3 CHRM2 CELSR3 TAS2R50 GPR85 GPRC5D TAS1R1 GPR3 NPBWR2 GPR171 GRM2 CXCR5 ITGB1 TACR1 HSD3B1 OR51E1 ADGRB2 OR2S2 GPBAR1 FZD5 OR1J2 OR1J4 UTS2R HTR1F P2RY2 GRM1 OR2H1 FZD10 SSTR5 GPR15 GPHRA OR5P3 MRGPRF BRS3 GPRASP1 PTAFR GRM8 GPR87 OPN4 OPRK1 HCRTR1 NPY2R HTR1B OR1C1 TAS2R3 GPR137 GPR137C GPR39 FZD3 FZD8 GPR26 TAS2R16 OR5I1 CNR1 GPR174 CCR6 GPR143 OR8D1 FZD9 PTH2R OR5V1 F2R GCGR OPRD1 ADGRD2 GRM4 MRGPRX2 PTGER2 OR51B4 GABBR2 GPR83 TAS2R13 HRH3 SSTR4 HTR6 MRGPRX3 GPR52 GPER1 ADRA1D FPR3 PTGER4 P2RY12 NMBR C5AR1 CRHR1 OR52A1 AGTR2 ACKR1 APLNR AVPR2 VN1R4 GABBR1 OR8B8 GPR27 GNRHR OPN5 GRPR DZANK1 CHRM4 PROKR1 GIPR MC4R FZD4 GPR108 GPRASP2 CXCR4 CELSR1 HTR7 GPR107 VAV2 OR7A17 GHRHR ADRA2A OR10A5 ADGRF1 LPAR2 ADGRF4 SSTR3 OR5P2 QRFPR OPRL1 C3AR1 LGR4 CCR7 F2RL2 PAQR7 GPR17 HTR2C CHML RXFP3 TAAR1 TACR3 SMO GPR180 AGTR1 HTR2A GALR3 MLNR CXCR6 GPR132 VN1R3 ADGRG1 TMEM11 VIPR1 ADGRV1

Column: pone.0007780.s003.xls-supplemental_dataset-Ensembl
Caption: The GPCRs were identified by filtering the microarray dataset (Supplemental **Dataset S1**)  Excel worksheet of microarray analyses.(0.17 MB XLS)  Click here for additional data file
Genes (353): GPR82 ADGRL3 TAAR1 CHRM2 OR52A1 HTR1B AGTR1 NMBR GRM5 BDKRB1 TAS2R7 CALCRL RXFP3 OR1D2 CXCR6 GPR143 TAS2R4 BDKRB2 FZD5 LPAR5 HTR7 CELSR1 ADRB3 LGR6 OR51E2 NOP9 GPR22 HTR2C OPRK1 CELSR3 GIPR GPR26 GPR153 MRGPRX4 PTH2R GPR88 GALR3 CCKBR ADRB1 GALR2 GPR52 GPR34 MC3R GPR108 MRGPRX1 NMUR1 KISS1R RXFP2 NTSR2 FZD10 GPR4 HTR1D CADM3 C3AR1 GPR132 PRLHR F2R MAS1 NPFFR2 TAS2R8 CCR2 PROKR2 OR10H3 CNR2 ADRB2 AVPR2 GPBAR1 GPR173 CHRM1 FZD3 GPR156 P2RY1 GPR31 OR5P3 C5AR2 GHRHR NPBWR2 TMEM181 CCR7 CHRM5 F2RL1 CCRL2 OR7C1 VAV2 NPVF XCR1 GPR101 P2RY14 HRH2 FPR1 ADGRG3 ADGRV1 LPAR3 GPR137B DRD1 MTNR1B TAS2R1 PTGER2 GRM2 CCR5 GABBR2 LANCL1 ADGRG4 FZD6 OR2C3 GLP2R CNR1 P2RY2 PML NMUR2 GPR84 TPRA1 FSHR FZD2 OR5P2 HRH3 TAS1R1 GPRC5C GPER1 GPR55 P2RY10 ADGRL2 GLP1R EDNRA GPR6 GPR158 GRPR QRFPR BRS3 ADGRA1 C5AR1 GPR155 GPR25 PRB2 ADGRL4 OXER1 HTR6 OR10H2 TACR3 MLNR CXCR5 NPFFR1 GPR174 PTGDR2 DRD5 P2RY12 DRD3 OXGR1 NPY2R FZD1 VIPR2 OR2B6 ADGRG1 CHML GPR21 ADORA1 OR7A17 IAPP GPR146 TAAR2 CMKLR2 GPR183 ADRA1D XPR1 OR6A2 ADRA2C LPAR4 CELSR2 MTNR1A GPRASP2 PTH1R CASR OR1F1 TAAR8 TACR2 GRM4 PTGER4 S1PR5 GPR87 GPR137 P2RY6 GPR176 ADRA2A AGTR2 GPR161 DRD4 OPN4 CRHR1 GPR37L1 ADGRL1 DZANK1 ADORA2A GPRC6A CHRM4 GPR62 OR2L13 GPR19 RXFP1 HTR1E UTS2R CCR6 EDNRB GPR68 SLC52A2 LPAR6 ACKR5 CXCR2 FFAR2 HCRTR1 S1PR1 OR8B8 SLC52A1 S1PR4 TAS2R9 RGR AVPR1B GPR18 RRH GPR32 GPR27 C1S SUCNR1 NPY5R OR1A2 GPRASP1 VIPR1 GPR85 CALCR GPR75 CCR10 GPR83 PRPF40B ADGRG6 HRCT1 NPY GPR45 P2RY4 LPAR1 OR1G1 FPR2 PTGFR OR51B4 ADGRA3 OPRD1 ADGRF4 MC4R TMEM11 F2RL2 CCR3 GPRC5B CCKAR CYSLTR2 TAS2R16 MCHR2 GPR65 EP300 GPR107 FZD7 CMKLR1 CXCR3 PTAFR GPR78 OPN5 GPR171 P3H3 P2RY13 FZD4 CCR1 HCAR1 ADGRE3 PAQR7 GPR15 TRHR DNAJC8 OR8D1 TAS2R10 HTR2A FZD9 ADGRG7 PAQR8 HTR2B FZD8 ADORA2B GPR12 OR10J1 OR51E1 OPN3 PRH2 MC2R ADCYAP1R1 OR10A4 OPRL1 HTR5A GPRC5A WLS OR11A1 GPR3 HTR1F ACKR4 CHRM3 VN1R2 PTGIR TAS2R3 ADGRF1 MC5R OXTR GPR63 LPAR2 GHSR HTR1A TMIGD3 ADGRB2 OR5I1 ADRA1B P2RY8 AVPR1A CXCR4 PAQR5 GPR17 TAAR5 OR10A5 GPRC5D GPR160 LGR4 RHO ADGRE2 GRM1 OPRM1 SSTR5 CCR4 CCR9 OR3A1 DRD2 NPY4R ADGRE5 ADGRA2 ADGRF3 TAS2R5 GPR35 SSTR1 FPR3 ADGRG2 HCRTR2 GALR1 GPR50 GPR39 ADGRB1 TSHR ADGRG5 GPR37 OR2C1 MRGPRX2 SSTR2
